Paper: PMC7997806 (part 4 of 7)
Source: Rummagene, which extracts columns of genes from supplementary tables. Genes are given as human symbols even where the study used another organism, and not in the table's order.

Column: 41397_2020_194_MOESM2_ESM.xlsx-MAGMA_GENE_MAP_EA-GENE
Caption: Six genes surpass a gene-based adjusted threshold for significance (Bonferroni adjusted p value < **1**)  Supplementary Table 1
Genes (588): KANK1, BCAS3, TMTC2, CDK14, ATP8B4, MCPH1, JAZF1, MSI2, EIF2B5, FAM234A, PDZD2, KCNIP4, INSYN2B, PTPRM, ABLIM2, PITPNC1, XYLT1, SEZ6L, SYNE1, UNC5C, DAB2IP, PRKG1, KCNQ3, RORA, CDH12, ASIC2, SH3PXD2B, THRB, MCTP1, CUL7, UPK3B, LRRK2, PLCG2, HBE1, TMEM132B, LRRN2, CACNB2, EML6, MAGI1, PRUNE2, DGLUCY, BARX2, PHLDB2, CNTN3, MEGF11, CPNE4, MAN1A1, CTCF, CPSF3, GAS7, NXN, PCDH9, OSBPL2, EXOC2, CYTH3, NAALADL2, NRG3, TRAPPC9, CSGALNACT1, GRID1, NFATC3, MOB3B, FOXP2, NCKAP5, BNC2, ERBB4, NIN, RMND5A, CNTNAP5, DPF3, STAU2, CACNA2D3, EPHA6, PLB1, LRRFIP1, CIRSR, CACHD1, LAMA1, C3, UBOX5, TPK1, NPAS3, ZNF385B, MGAT5B, DYNC2H1, LPIN1, AEBP2, RPS6KA2, SLC39A11, BMP2K, ABCG2, ZNF521, KCNQ1, CNTNAP2, PDE4D, NXPH1, BMPR1B, DNAJC6, VEPH1, TNIK, C8orf34, MS4A15, PCSK9, ADAP1, GLIS3, PTPRS, CHRM3, AKAP19, COL23A1, DSCAM, PLEKHA6, CAMTA1, COL18A1, XKR6, C20orf96, EMILIN2, PLXNC1, VWA8, NALF1, AVEN, SFMBT2, PATJ, MSR1, BCAT1, RASSF2, OSBPL6, ABCC6, SPOCK1, TRDN, PLCL1, F13A1, MAL2, ARHGEF10L, OLFM3, NLRP7, HECW2, OSBPL10, HS3ST5, FHIT, NGEF, SCN5A, EPHB1, NLRC5, NFIA, NAV2, ANKS1A, KIRREL3, CAB39L, LSAMP, RBM47, SAMD12, KLRB1, TENM4, SV2B, KLF12, DLG2, LRP1B, DCC, DDX60L, GREM2, COX19, CELF4, LDLRAD4, FARP1, TMEM132D, KCNAB2, DLGAP1, RGS7, PRKD1, MYT1L, GABRA4, TMEM132C, HSD17B12, SVOPL, SPOCK3, TTC28, CPOX, MYO10, PARVG, VAV3, SULT6B1, RIGI, CDYL2, PRKCB, CTNNA3, ABR, RIMBP2, DIP2C, NPRL3, ITGA1, ADAMTSL1, MYO5B, SSUH2, RGMA, SHISA6, TANGO6, SEMA6D, DOCK1, MGLL, DAB1, TFDP2, KIRREL1, LMOD3, PTPRG, MRPS22, TENM2, ITK, FHOD3, RCN1, COL11A1, AUTS2, CEP128, RAD51B, PRKCA, TBC1D30, FMN2, DOCK5, CPNE2, ALK, TOGARAM2, CNTN5, CCDC141, OXR1, SYNE3, TP63, PCSK5, EFR3B, CNBD1, PLD5, ULK4, SEMA5A, GTPBP4, ITPR1, PXDN, SNRPA1, SOX6, CSMD1, ZSWIM9, SLC35F2, KIR3DL1, WSCD1, PPM1L, ZFYVE26, DRAM1, SCFD2, DNAH2, RELN, NCAM2, NINJ2, LUC7L, SCN2B, PPARGC1A, EGLN3, DPP10, COL28A1, GPC5, IQSEC3, TMC1, KCNMA1, ANO2, PLCH2, THSD4, NRXN3, FAM149A, DYSF, PTPRD, ATP8A2, SEC23A, TSPEAR, MROH7, EGFR, TYW1, RXRA, PAK5, RASA3, C10orf90, PAPPA, ERICH6B, COL5A1, PID1, AIFM2, KCNAB1, SMYD3, TCF7L1, NBPF1, KCNK13, CHL1, NTM, AKR1E2, ACSM2A, KREMEN1, DPP6, HYDIN, MCC, BICD1, SORBS2, AKAP6, TUBA1C, CACNA1A, HSD17B4, ZBTB7C, CSMD3, TAFA4, FAM81A, CADPS2, FAM167A, AKAP12, RTN4RL1, MED23, RALYL, KSR2, SNX25, CARMIL1, SAMD4A, TMC5, ARHGAP44, HUNK, PPP1R1C, GABRG3, KAZN, RAD18, ARHGAP8, SPHKAP, KCNH1, DPYD, TRPM3, CTNNA2, NHSL1, CDH4, COLEC12, SHISA9, GPR158, OPCML, B4GALNT3, PROM1, DNAH11, DOCK2, ARHGAP15, CNTN6, CAMK1D, FDFT1, SLC43A2, PDE7B, PRDM15, ATXN7L1, QRICH2, NECAB2, PSMG4, DOCK4, KIAA2012, RBFOX1, PHACTR1, UST, BCL2, FRMD4B, SPARCL1, TAFA1, NRXN1, HDAC9, TPRG1, LHFPL6, IL2RB, PTH2R, NACC2, EYS, PACSIN1, LYPD6B, TSPAN9, ZNF98, CDH23, SLC30A8, SRGAP3, SMCHD1, PRKAR1B, AGAP1, MAGI2, NCALD, RPH3AL, ACOXL, ITGB8, FGF12, PAMR1, MYO16, ADARB2, ZNF804B, CDKAL1, COBL, GRM7, FARS2, DCHS2, CATSPERB, ANK3, MTAP, ACER2, PLXNA4, ZNF333, MGAT5, CDH13, PEBP4, TMEM254, DISC1, CMIP, TLE2, PARD3B, GPC6, SV2C, MSRA, UNC13C, PRKN, CPVL, CDH11, SGCZ, RYR3, RAP1GAP2, EDAR, ASGR2, TNR, SLX9, ZMYND8, CAMKMT, NELL1, RNF150, SLIT3, DNER, EIF3E, KIAA1217, FOXN3, NKAIN2, PAPPA2, NTN4, ZSCAN5A, PLSCR5, PGCKA1, CNTN4, NR3C2, JAKMIP3, PDE11A, CACNA1C, MYO3B, LTBP1, STK32B, LRRTM4, SMAD9, PPP2R2C, SLC17A9, SLIT1, HHLA1, INSR, RASGRF1, RPH3A, SLC22A23, SGCD, NCOR2, FPR3, MTSS1, BBS9, WNT5B, ASTN2, SORCS2, NCEH1, HHAT, PSG8, SH3TC1, ZNF385D, MYO1D, ST3GAL1, EYA2, SORCS1, KIR3DL2, PCCA, RUNX1, PCDH15, ECT2L, EGR2, CTBP2, HS3ST4, GRAMD1B, TMPRSS15, ADGB, KLHL29, ABCC4, IQSEC1, GRID2, ELMO1, FNDC3B, CTNND2, RNF103-CHMP3, TIAM1, MMP24, RCSD1, DGKB, PIK3C2G, MBP, ZFHX3, DGKI, SCN10A, MACROD2, NFIC, ERG, CCSER2, NEGR1, NMD3, FIG4, ARID3A, ATF7IP2, SNX29, WDR59, CREB5, CHMP3, SPATA13, TMEM156, TNS3, CDYL, FLI1, CCDC30, CELF2, DOCK10, UMODL1, ARHGEF10, ST6GALNAC3, COL4A2, RARB, EDEM2, SUMF1, ASAH1, EPSTI1, LDLRAD3, TBC1D4, TENM3, GRM5, VAV2, NEK4, RBBP8NL, VTI1A, FRMD4A, RYR2, MYO3A, ST6GALNAC5, HBG2, CHRM2, KIF6, ROR2, ROBO2, SHB, SLC8A1, PLXNA2, STK4, SORCS3, LRMDA, LOXHD1, KIF26B, TCF4, GABBR2, STAC, NFIB, SOX13, CDH20, PRR5-ARHGAP8, ANKRD44, APBB2, WDR49, TIAM2, LINGO2, SPAG16, KCNQ5, RBFOX3, COL25A1, SEC14L5, HLA-DRB1, YIPF7, PTPN14, WWOX, ATP2B2, STK10, CHODL, TAFA5, ANKS1B, TEX47, PTPDC1, NEBL, ANK2, ADGRD1, PTPRN2, LAMA3, KCNIP1, GNA14, SGK1, RAPGEF4

Column: 41397_2020_194_MOESM2_ESM.xlsx-MAGMA_GENE_MAP_EA-SYMBOL
Caption: Six genes surpass a gene-based adjusted threshold for significance (Bonferroni adjusted p value < **1**)  Supplementary Table 1
Genes (590): HS3ST5, CSGALNACT1, KCNK13, EPHB1, TMEM132C, COLEC12, PLCH2, CSMD1, RALYL, PRKN, DNAJC6, SGCZ, TPK1, CHRM3, SVOPL, NCOR2, VWA8, SAMD12, BMPR1B, MAN1A1, QRICH2, SPOCK3, TOGARAM2, RYR2, KANK1, RAP1GAP2, STK4, LRRK2, DCHS2, SEMA5A, CNTN5, COL11A1, NTN4, PAMR1, PAK5, PTH2R, GPR158, PCCA, MOB3B, B4GALNT3, TMEM132D, OSBPL6, TMEM132B, ZFYVE26, ARHGEF10L, PCSK9, COL4A2, ARHGAP15, DOCK10, SORCS2, EML6, ELMO1, ABCC6, KCNQ1, HDAC9, FHIT, RBBP8NL, NMD3, ZNF521, CSMD3, EXOC2, BICD1, AGAP1, MYO16, KLF12, SORBS2, ANK2, HBG2, DCC, UST, ATP8A2, KAZN, WNT5B, NBPF1, WDR49, FOXN3, RBM47, TSPEAR, PRKCB, FARS2, EMILIN2, CHMP3, ST6GALNAC3, MCTP1, CNTNAP5, CDH11, PPM1L, ERICH6B, ASIC2, OSBPL10, NR3C2, HSD17B12, DNER, APBB2, DGLUCY, SOX13, PIK3C2G, CNTN6, TANGO6, LRMDA, LRRN2, RBFOX3, BBS9, GRID2, TPRG1, WWOX, MAL2, NRXN1, ABLIM2, RARB, CACHD1, CNTN3, CCDC141, SGK1, ZNF804B, ABCC4, ADAMTSL1, SLIT3, STK10, LHFPL6, STAU2, SLC39A11, ZBTB7C, FPR3, TENM3, DNAH2, PCSK5, PRKCA, SGCD, COL28A1, TCF7L1, PARD3B, ECT2L, ZNF333, KIR3DL1, KCNIP4, MAGI1, CACNB2, ZSWIM9, PLB1, UNC13C, KCNAB2, PLXNC1, RIMBP2, TNS3, TNR, NALF1, KCNIP1, RPH3A, FLI1, RXRA, SMAD9, PRKG1, KCNQ5, TBC1D30, JAKMIP3, ASGR2, CTNND2, PLCG2, KSR2, FHOD3, MCPH1, EGR2, RNF150, GABRA4, ACER2, ERBB4, FGF12, DPP10, NAALADL2, AGBL1, COL23A1, EFR3B, DISC1, C10orf90, FNDC3B, UBOX5, LAMA1, INSYN2B, ITPR1, ZFHX3, THSD4, PAPPA2, CDK14, LAMA3, HECW2, DLG2, OLFM3, KCNAB1, GNA14, CNTNAP2, PLEKHA6, EDEM2, NACC2, LRP1B, MRPS22, SNRPA1, CTNNA3, ITK, FIG4, EYA2, SHISA6, CUL7, FDFT1, CDH12, CYTH3, NIN, TAFA4, CDH20, NXPH1, NECAB2, MYO5B, DOCK2, SNX25, SORCS3, CDYL, FRMD4B, SPOCK1, AKAP19, ATP2B2, MS4A15, RAD51B, FRMD4A, SEC23A, LRRFIP1, PRDM15, TENM2, SH3TC1, DGKI, ITGA1, TSPAN9, ITGB8, AEBP2, CDYL2, LDLRAD3, PTPRN2, NAV2, EIF3E, SORCS1, PLXNA2, KIF6, TLE2, TFDP2, HHLA1, RPH3AL, NFIC, SOX6, SYNE1, PDZD2, NRG3, NEBL, RCN1, TTC28, KIAA1217, SCN2B, SV2B, TRDN, MGAT5B, KIR3DL2, ABR, EDAR, CHL1, MSR1, PATJ, SMCHD1, NLRC5, PTPRM, ZNF385D, ROR2, SV2C, LTBP1, NRXN3, DOCK5, PPP2R2C, NCALD, RORA, PITPNC1, AKAP12, GPC6, PSG8, CREB5, SPAG16, ATXN7L1, DDX60L, CDKAL1, SPARCL1, ANK3, MBP, INSR, NKAIN2, TUBA1C, CHN2, ACSM2A, UMODL1, PSMG4, ADARB2, VAV2, NINJ2, MAGI2, FAM167A, NPRL3, IQSEC3, PTPRS, CEP128, FAM234A, DIP2C, PHACTR1, CPNE4, RUNX1, COL25A1, SHB, NHSL1, CDH13, ATF7IP2, CAMKMT, CTBP2, MMP24, LYPD6B, FMN2, RASGRF1, RMND5A, CELF2, SLC43A2, LPIN1, FOXP2, HYDIN, BARX2, SPHKAP, ST6GALNAC5, MSRA, SLC35F2, KCNQ3, COBL, ASTN2, RIGI, PHLDB2, SAMD4A, CPOX, CPNE2, ROBO2, SHISA9, HS3ST4, CADPS2, XYLT1, OXR1, KLRB1, ANO2, DYNC2H1, OPCML, RGS7, ATP8B4, SCN5A, SUMF1, CIRSR, TBC1D4, MCC, ZMYND8, NCKAP5, SCFD2, NGEF, TMC1, PACSIN1, MYO10, JAZF1, LOXHD1, TRPM3, LUC7L, NEK4, SEMA6D, UNC5C, YIPF7, PRKAR1B, SSUH2, NLRP7, ANKS1B, CCDC30, MROH7, LINGO2, ANKRD44, SHPK, IQSEC1, GLIS3, FAM149A, GTPBP4, HSD17B4, PARVG, RTN4RL1, PAPPA, PLCL1, DYSF, RASA3, ANKS1A, PEBP4, GRID1, TMEM254, ZNF98, GPC5, HLA-DRB1, PDE7B, CACNA2D3, LMOD3, EPSTI1, AUTS2, ST3GAL1, TYW1, NFIA, DSCAM, CNTN4, BMP2K, PLXNA4, KLHL29, TMPRSS15, RYR3, UPK3B, ARID3A, CHODL, CAB39L, EGFR, COX19, CARMIL1, TEX47, CTNNA2, WSCD1, PTPDC1, ASAH1, ARHGAP44, GRM5, SLC17A9, PRUNE2, PGCKA1, MGLL, NCAM2, CPSF3, PTPN14, CHRM2, SFMBT2, CMIP, MTSS1, MYT1L, DPYD, GREM2, ADGB, CNBD1, TMEM156, PID1, AKAP6, RGMA, DLGAP1, SPATA13, SYNE3, DPP6, SRGAP3, SULT6B1, MGAT5, EYS, TCF4, BNC2, CACNA1C, GRM7, TP63, RCSD1, CACNA1A, HBE1, PCDH15, RBFOX1, PLD5, NFATC3, BCL2, GABBR2, LSAMP, TENM4, CDH4, COL18A1, STAC, ABCG2, ARHGEF10, OSBPL2, LRRTM4, CAMTA1, MTAP, KIRREL1, SEC14L5, ZNF385B, PRKD1, TAFA1, NELL1, PTPRG, KIRREL3, MEGF11, HHAT, SLC22A23, ZSCAN5A, NEGR1, EGLN3, IL2RB, PRR5-ARHGAP8, LDLRAD4, SLC30A8, RAPGEF4, MYO3A, C3, PCDH9, DOCK4, TAFA5, ADGRD1, VAV3, PROM1, TIAM2, MYO3B, HUNK, CPVL, KCNH1, GRAMD1B, TRAPPC9, SNX29, CCSER2, AIFM2, NCEH1, NFIB, KCNMA1, CDH23, VEPH1, FAM81A, PDE11A, PPARGC1A, CELF4, SLX9, SLC8A1, TMC5, CTCF, NPAS3, EPHA6, MSI2, ACOXL, NTM, STK32B, KIF26B, SCN10A, BCAT1, ARHGAP8, RASSF2, KREMEN1, DGKB, WDR59, PTPRD, AVEN, DAB1, ERG, SMYD3, RNF103-CHMP3, BCAS3, NXN, SH3PXD2B, COL5A1, DOCK1, C8orf34, SLIT1, PLSCR5, DRAM1, FARP1, MYO1D, TIAM1, ULK4, VTI1A, RAD18, TMTC2, ADAP1, CAMK1D, EIF2B5, GAS7, GABRG3, MED23, SEZ6L, DPF3, AKR1E2, TNIK, DAB2IP, PXDN, DNAH11, PDE4D, CATSPERB, F13A1, THRB, RELN, ALK, C20orf96, RPS6KA2, MACROD2, PPP1R1C, XKR6

Column: 41397_2020_194_MOESM2_ESM.xlsx-MAGMA_GENE_MAP_HA-GENE
Caption: Six genes surpass a gene-based adjusted threshold for significance (Bonferroni adjusted p value < **1**)  Supplementary Table 1
Genes (663): RELN, CACNA2D3, CAMTA1, TMPRSS11D, KYNU, LRMDA, ADAMTS2, SUCLG2, EPHB1, LMAN2, MSI2, LSAMP, LYSMD1, ASAP1, MYO10, ASTN2, DISC1, COL23A1, GAREM1, ANO2, PPFIBP2, POLN, SUMF1, ANK2, PRMT8, ZNF679, CNKSR3, LTBP1, NAALADL2, TCERG1L, KMT2C, NAV1, KIF25, WDR64, RAPGEF4, HBG2, WDR12, SGCD, TLN2, ALDH1A2, NRG2, GABRB1, RPH3AL, SPRED2, MTFR1, TMEM132D, KAT2B, DSCAML1, STPG2, COL5A1, SYCP2L, CDH23, RNF125, CD36, STX8, COL27A1, NLRP11, RIMS2, QTGAL, EPB41L4B, UBASH3B, ACSL5, SNED1, LY86, NRP2, TMEM245, ITGBL1, TRPM3, LHFPL3, UMAD1, SAMD5, NEDD4L, CNGB1, ATXN7L1, RNGTT, AVL9, PTPRD, CACNA1C, KAZN, ST3GAL1, LRRC4C, ZNF814, GRM8, EFCAB8, SLC1A3, ZNF536, CYP19A1, SLC24A3, LDLRAD3, TBXAS1, GABRG3, RIMS1, RCN1, KIRREL3, DPP10, WDSUB1, ARHGAP8, ITGA9, PARD3B, B4GALNT3, TJP2, PCDH15, SVIL, TIAM2, ESRRG, RYR3, IMPG1, TIMM50, ACVR1, EIF2B5, ATP8A2, SLC25A48, FAM20C, HIVEP3, TPD52, TNFRSF1B, ARHGEF3, TMTC1, AUH, AMZ1, AKAP19, THSD7B, SPATA6L, PAPPA, CFAP77, CPQ, PDE3A, ARHGEF10, ANKS1B, ARID5B, SHISA6, KCNN3, SLC2A14, COL4A3, ATP9A, HMGB1, RP9, SAMD12, CHD5, CELF4, RIMBP2, GRIK1, ATXN1, ANO3, PDE10A, ZNF98, GRIN2B, NLRP12, TMC4, NKAIN4, MAST4, OMA1, MACROD2, HSPA12A, KHDRBS2, GRAMD2B, CADPS, JAKMIP1, VAV3, NFATC2, CSGALNACT1, HS3ST4, PTPRT, NALF1, RORA, GRIK3, FAT1, SLC25A17, CACNA1D, ADGRD1, SFMBT2, PDE7B, GRIP1, GPC6, PRKG1, KCNAB1, TAFA5, AGAP1, LCP2, C1S, CDH13, VPS13D, SMARCA2, CTNNA2, ITIH5, SLC8A1, PDZD2, NOP53, MTHFD1L, PRICKLE2, TMEM156, ARHGAP24, CD300E, MLLT3, DCDC2C, FARP1, C8orf34, VAT1L, COLEC12, ERBB4, LINGO1, CRAMP1, MMP16, CEP128, NTN4, SEMA3C, CDH22, NRCAM, HEATR1, LRRN4, BNC2, IGSF11, MAML3, ARPC1A, JAKMIP2, PATJ, TMEM131L, ITPK1, GALNT13, FBXL7, KIF1A, DYNC2H1, WWC1, GRK5, GNA14, ZFP64, CA10, GABRB2, ENTREP2, NFIC, BCL2L14, C1orf105, PRKAG2, MYT1L, SDK1, OPRM1, COL22A1, SLC24A2, CACNA2D1, PCCA, PDE4D, GRM5, TSPAN9, NSG2, SLC15A1, CFAP57, FAM184B, EML1, CDH4, CACNB4, S100Z, FMN1, SGCZ, DNM3, SLC7A2, PELI2, PROX1, MCF2L, CREM, CCSER1, ZBTB7C, EGLN3, CSMD1, TENT5A, TCF7L2, ICA1, PRKN, SLC25A21, TANGO6, GRID1, TOGARAM2, MEGF6, CTIF, MYBPC1, SH3BP5, DNAH5, SCRN1, FLT1, CCDC102B, ARHGAP25, BAIAP2, OPCML, TMEM132B, STK32B, CLMN, APBB2, SHISA9, CDH20, DNAH3, TRIM5, MAPK8IP3, KCNS3, TMTC2, CLNK, AKAP7, FSTL5, DTNA, SCUBE1, ITPR1, ATP6V0A4, PARVA, PTPRG, WDR7, IGFBPL1, DIO2, ABLIM1, NPAS3, HK1, SLIT3, GRIK4, MEGF10, DOCK8, PAX7, RARB, THSD4, GLIS3, RNF212B, SYT1, SNRPN, SSUH2, GXYLT2, DAB1, TAFA1, TAFA2, SORBS1, FMN2, AUTS2, MAGI1, TSHZ2, NKAIN2, GNAQ, DLG2, SYT7, SASH1, MSR1, PLA2R1, MFGE8, TENM4, CDH12, PTH2R, LINGO2, HIVEP2, AKNA, DIP2C, PCSK6, RIPOR2, ADAM12, TNKS, PPP2R2C, ABLIM2, NFASC, IQGAP2, XYLT1, TMEM178B, DACT2, ADAMTS19, SETBP1, ZFYVE28, KCNQ1, FMNL2, NPSR1, PDZRN3, CUL2, TSPEAR, WDPCP, KCNH1, NRG3, MORN1, HPS5, GRIN2A, TACC2, MTPAP, ZNF423, CBR3, CES5A, PGCKA1, BMPR1B, PTPRN2, NTM, KIAA0825, NLGN1, ZNF385B, GALNTL6, WSCD1, TSTD2, CAV3, AKAP13, DYNC2I1, IL1R1, RADIL, HDAC4, CTNNA3, KIAA1958, RUNX1, PTN, GLI2, LPAR3, ATP10B, GRM7, MAML2, RAD51B, SIPA1L2, CEMIP2, RALYL, ZMIZ1, RBM47, ANK3, SPATA13, PKNOX2, CEP120, LUZP2, LMTK1, IQSEC3, THSD7A, TMEM132C, FRMD4A, SCFD2, CNTN5, HHAT, DPP6, ADGRL2, SEMA6D, NTN1, ACAN, SOSTDC1, RNPEP, NSG1, CACHD1, HSD17B12, DLC1, WNT7B, WDFY4, LPP, ARHGAP44, ADAMTS17, CHODL, UHRF2, GPR39, GNG4, TTC6, BASP1, RNF166, NFATC1, PLCL1, SHANK2, BAZ2B, ZBTB16, SMYD3, PDE1C, NAV3, DNAH11, SYNE1, PICALM, ARHGEF4, IL21R, RIN3, RBMS3, PEBP4, FHIT, ARHGAP15, MYO3B, TMPRSS13, CACNG2, TMCC3, BCAS3, NAV2, PRKCQ, SLC39A11, NDRG4, NRXN1, WWOX, ARID1B, KCNIP4, JPH3, DCDC1, POU6F2, PNPLA7, KLHL32, GFRA1, ZNF525, LARGE1, NCAM2, USH2A, TBC1D22A, LRP1B, ADGRB3, EPB41L3, KCNMB2, LRRC8D, CCBE1, TSPAN8, TMEM14B, MARK2, GAP43, SNTG2, DCC, CDIN1, CHRNB4, DOCK2, CNTN6, RHD, FBN1, RSRP1, TMPRSS15, SLCO3A1, SEMA3A, TENM3, SLIT1, SLC7A14, MYH10, LITAF, CCDC30, CHRNA4, NOSTRIN, HOXC4, EBNA1BP2, PTPRM, RFC3, SLC14A2, FOXP2, SACS, MTMR12, ZNF385D, MAGI2, SNX29, GPC5, SLC9A9, NBEA, SAMD4A, DGKB, RNF4, RGS7, ANKH, FARS2, KCND3, FSTL4, PDE9A, ERC2, ADARB2, ZNF616, NCALD, MTUS2, THADA, RBM20, BICD1, PLXNA4, CDKL3, VAV2, PTPRO, RBFOX1, IDH2, ADAMTS12, CAV2, MCC, IRAG2, ZNF710, NRXN3, ATRNL1, SORL1, PRR5-ARHGAP8, VAPB, RBFOX3, WLS, CCDC69, MARCHF1, RNF111, MDGA2, GNAL, FAT3, GPD2, HDAC9, RASGEF1C, SLC28A1, VIPR2, NALCN, TBC1D8, CFAP61, CSMD2, EBF3, DSCAM, UST, PRKCE, EXT1, NFIA, SEMA5A, NCKAP5, KIAA1217, RAP1GAP2, OSBPL10, AOX1, CTNND2, LHFPL6, FRYL, MTARC2, CFAP52, PTPN14, FGF12, SRGAP3, APBA2, ASIC2, TYW1, TAB2, L3MBTL4, TENM2, ALK, FOXN3, FTO, MICAL2, MYO1C, ADGRL3, CADM1, CNTNAP2, KALRN, CD9, PCOLCE2, DLGAP1, EXD3, NRG1, MYH14, SLC1A2, CXCL12, CALN1, KCNB2, SYN3, SLC4A4, LNPEP, PNPLA6, PRDM16, STK10, KSR2, SEZ6L, SPAG16, PRIMA1, EYA4, ATP11A, ZBTB20, EYS, FGF14, PITPNC1, DOK6, LDB2, ZC3H7B, SORCS2, CHST9, DGKG, COL21A1, DPYD, SDK2, AKAP6, DST, ARHGAP26, UNC5C, RTCB, ZMAT4, VAV1, EHD2, PCSK5, PYGL, PLB1, PIEZO2, PSD3, MAPK4, CREB5

Column: 41397_2020_194_MOESM2_ESM.xlsx-MAGMA_GENE_MAP_HA-SYMBOL
Caption: Six genes surpass a gene-based adjusted threshold for significance (Bonferroni adjusted p value < **1**)  Supplementary Table 1
Genes (671): SORL1, SLC8A1, BNC2, TMTC1, RP9, CACNA2D1, PDE3A, DLG2, SLC15A1, CD36, NKAIN4, KAZN, GRM7, OPRM1, CEP128, LINGO1, NFIC, DSCAM, ARHGAP8, C1orf105, SLIT1, IQCJ-SCHIP1, CA10, EYA4, CDH12, GRIK4, NRXN3, FLT1, IRAG2, FBN1, PTN, AKAP13, MTUS2, SH3BP5, SORCS2, TCERG1L, AUTS2, GXYLT2, CRAMP1, GRID1, CNGB1, CREB5, CES5A, TMCC3, SLC14A2, TLN2, HSPA12A, CFAP52, GPC6, TBXAS1, LMTK1, MTARC2, S100Z, DGKG, MLLT3, LYSMD1, SLC4A4, RADIL, TMEM132B, DYNC2H1, RFC3, PRMT8, DPP6, MYBPC1, RASGEF1C, PKNOX2, SLC39A11, B4GALNT3, CXCL12, RBM20, EXT1, PYGL, SCRN1, ZC3H7B, RIMBP2, ITPK1, IDH2, SAMD4A, PLA2R1, BASP1, SSUH2, PCSK5, CACHD1, CBR3, KIF1A, ASIC2, STK10, KCNH1, MEGF6, STX8, TENM2, SAMD5, TSPAN8, TENT5A, KCND3, KCNB2, CNTNAP2, BCAS3, ANTXRL, ARPC1A, ZBTB16, FOXP2, C1S, MAPK8IP3, OMA1, LINGO2, ATXN1, CHRNB4, TMEM14B, RAPGEF4, ZNF814, PDE4D, CPQ, NSG1, SGCZ, TSTD2, VIPR2, BCL2L14, DNAH11, MFGE8, PIEZO2, MACROD2, ADAMTS19, NLGN1, RNGTT, SDK2, WDR12, KAT2B, EFCAB8, MAGI2, CAMTA1, JAKMIP1, TAB2, TMEM178B, PTPN14, CHD5, ADGRB3, STK32B, GNA14, FSTL4, ZNF525, HOXC4, RGS7, CSMD2, FMN2, PPP2R2C, PAX7, LRRC8D, WWOX, NAV2, PRKCE, RHD, SASH1, GRIK3, NRG2, CLMN, AMZ1, SUMF1, MAML3, PCOLCE2, GPD2, CACNA1D, AKNA, CHODL, PTPRN2, SEMA3A, APBA2, SLC24A3, ZNF385D, GNAQ, RIMS1, DCC, GNAL, TCF7L2, KIAA0825, PITPNC1, ANK2, TNKS, HS3ST4, OSBPL10, HDAC9, DOK6, EPHB1, GFRA1, ANK3, GLIS3, DPP10, EML1, IMPG1, ADGRL2, LHFPL6, POU6F2, ZBTB20, NCALD, RBFOX3, ARHGAP44, LTBP1, LRP1B, ITIH5, RNF125, CHST9, ZNF423, SIPA1L2, EYS, TMC4, MDGA2, HSD17B12, COL21A1, HPS5, SYN3, BMPR1B, CD300E, IL21R, ZFP64, UST, TANGO6, KIF25, GALNTL6, KCNIP4, RARB, SLC24A2, BICD1, WNT7B, TIAM2, KCNMB2, RSRP1, DCDC1, PTPRD, RBFOX1, SLC1A3, ITGBL1, KSR2, TIMM50, PICALM, CEMIP2, GRM5, NTN4, EBF3, LRRC4C, TMPRSS15, KCNS3, LUZP2, L3MBTL4, CADPS, PTPRT, HDAC4, SHISA6, NPAS3, TBC1D8, NEDD4L, GLI2, NFASC, ZNF385B, CDH22, SVIL, HNF1B, LDLRAD3, KCNN3, MSI2, IGFBPL1, ANO3, WDFY4, SLC1A2, CNTN5, CDKL3, VPS13D, WSCD1, COLEC12, ARHGAP24, RNF166, ACAN, C8orf34, THSD7B, HIVEP3, DACT2, EXD3, PRDM16, WDR64, ATP10B, SPATA6L, DPYD, NCAM2, USH2A, MTPAP, TMEM132D, PCSK6, SNTG2, ADARB2, MYO10, DOCK2, NRG1, NAV1, PLXNA4, ATP6V0A4, ERC2, IQSEC3, NLRP12, SYT1, SLC25A21, SLC25A48, VAT1L, NBEA, VAV3, CFAP61, TAFA5, CSMD1, CAV3, HHAT, ZFYVE28, LY86, MCF2L, DAB1, GAREM1, NOSTRIN, SHISA9, SGCD, CREM, CYP19A1, CSGALNACT1, SCNM1, ENTREP2, GRIN2A, IGSF11, ATP11A, TNFRSF1B, TYW1, EBNA1BP2, SLC25A17, PRKN, ABLIM1, SORBS1, CCSER1, DOCK8, NTN1, PRKG1, GALNT13, PRICKLE2, GRIP1, ASTN2, FSTL5, RYR3, KLHL32, PATJ, CDIN1, DACH1, SRGAP3, DNM3, PGCKA1, VAV1, IL1R1, NOP53, EIF2B5, RCN1, PDE9A, TAFA2, TRIM5, CDH23, LRRN4, SETBP1, ZNF679, HMGB1, SCFD2, PDZD2, PAPPA, SLCO3A1, GPR39, ARHGAP26, UBASH3B, ARHGAP25, FBXL7, RIPOR2, FGF12, CADM1, FRYL, CCDC102B, TBC1D22A, ANKH, NDRG4, NSG2, PELI2, KCNQ1, SUCLG2, CHRNA4, LPAR3, JAKMIP2, ARHGEF4, HBG2, PTH2R, SCUBE1, XYLT1, AKAP19, SEZ6L, SFMBT2, TMPRSS13, COL4A3, ARHGEF10, ZBTB7C, RELN, THADA, DLGAP1, SEMA5A, RAP1GAP2, COL5A1, HEATR1, WDPCP, CACNB4, LARGE1, TMEM131L, LITAF, TAFA1, TMPRSS11D, UHRF2, NRXN1, GPR75-ASB3, DYNC2I1, CNTN6, RNF4, UNC5C, AVL9, TTC6, KIAA1217, LDB2, ATRNL1, EGLN3, CTNND2, SACS, DTNA, SPATA13, MCC, SNX29, POLN, LPP, RBMS3, BAZ2B, MEGF10, CAV2, WLS, MYH14, CDH13, SYT7, CCDC30, RIMS2, CACNG2, MARK2, CACNA1C, SLC9A9, LSAMP, ADAM12, IQGAP2, SAMD12, MARCHF1, CELF4, NCKAP5, FGF14, ACVR1, NRCAM, TOGARAM2, SLC28A1, PEBP4, MICAL2, RNPEP, SPAG16, MTFR1, LHFPL3, KCNAB1, ANKS1B, MORN1, RBM47, OPCML, NAV3, CTNNA2, VAV2, MAGI1, KMT2C, PLB1, NPSR1, SEMA3C, APBB2, ATP9A, PTPRM, PDE10A, ITGA9, THSD4, FOXN3, MAML2, KIRREL3, MMP16, GNG4, ANO2, CEP120, FAT1, GRAMD2B, RAD51B, TENM4, GRIN2B, PRIMA1, HIVEP2, COL27A1, RIN3, FAT3, ADGRD1, KYNU, RNF111, QTGAL, DLC1, UMAD1, ZNF98, PCDH15, GRM8, CLNK, KIAA1958, ALK, SYCP2L, AUH, WDSUB1, ADGRL3, RALYL, LCP2, ZNF710, PNPLA6, NFATC2, FTO, GPC5, FARS2, PRKCQ, SNED1, NKAIN2, PDZRN3, GABRB2, TSPEAR, TPD52, SEMA6D, PARD3B, WWC1, GABRB1, SHANK2, MAST4, DNAH5, FMNL2, ATP8A2, CALN1, CFAP57, SLIT3, GABRG3, RPH3AL, MAPK4, ESRRG, ABLIM2, FAM20C, NAALADL2, CACNA2D3, CFAP77, CNKSR3, TSPAN9, PRR5-ARHGAP8, SPRED2, ITPR1, THSD7A, MSR1, NRP2, RORA, TJP2, COL23A1, KALRN, PTPRO, TACC2, MTMR12, CD9, CUL2, ALDH1A2, VAPB, TMTC2, NTM, ARID5B, PTPRG, FAM184B, FMN1, AKAP6, NALCN, AGAP1, ADAMTS12, ZNF536, PSD3, MYO1C, PDE7B, ZMIZ1, ASAP1, SLC7A14, CDH4, ERBB4, FRMD4A, SOSTDC1, PPFIBP2, PNPLA7, DST, ADAMTS17, GRK5, TSHZ2, NALF1, SLC2A14, ARHGEF3, SMARCA2, CHN2, AOX1, NFATC1, KHDRBS2, BAIAP2, ARID1B, RNF212B, SLC7A2, SNRPN, GAP43, DISC1, COL22A1, ZMAT4, TMEM156, WDR7, NRG3, MYO3B, DNAH3, MYH10, FHIT, SMYD3, PARVA, EPB41L3, ARHGAP15, CCBE1, SYNE1, JPH3, CTNNA3, NFIA, MTHFD1L, ST3GAL1, PLCL1, RFLNA, PROX1, ACSL5, LMAN2, FARP1, EPB41L4B, DSCAML1, TRPM3, DIP2C, ADAMTS2, LNPEP, PDE1C, TMEM245, GRIK1, RUNX1, DIO2, TENM3, STPG2, LRMDA, AKAP7, MYT1L, SDK1, DCDC2C, NLRP11, ICA1, PRKAG2, CCDC69, DGKB, ZNF616, CTIF, CDH20, EHD2, TMEM132C, HK1, RTCB, PCCA, ATXN7L1
